Source: Rummagene, which extracts columns of genes from supplementary tables. Genes are given as human symbols even where the study used another organism, and not in the table's order.

Genes (58): ACSL3, ADCY10, ANP32D, ATF2, CCNC, CPN2, CSNK2A1, CSPP1, CXCL5, CYB5B, EID1, EIF5B, ERC1, ERO1A, FAM174C, FBXW7, FLT3LG, GNL1, GRM4, GSPT1, IGF2R, IL1R2, JOSD1, KLF13, LMBR1L, MAP3K1, MAP7D3, MOSPD2, NCOA1, NOSIP, NSD3, PAF1, PCGF2, PIK3CG, PLEKHA1, PLEKHA2, PLEKHO1, POLR2J, PRRC1, RBBP4, RDX, RPL35A, RUFY2, SRGN, SRI, SRRM1, STK17B, SUPT4H1, TES, TMA7, TMED2, TMEM160, TRIM44, UBE2NL, VGLL3, YIPF5, ZBTB18, ZNF85
Column: BMRI2019-1907906.nxml--Unnamed_1
Caption: PMOP versus normal control. The details of these 58 common DEGs were shown in **Table 1**  Coexpressed and opposite trend of DEGs in the two groupsUp-downACSL3ANP32DATF2CCNCCPN2CSNK2A1CSPP1CXCL5CYB5BEID1EIF5BERC1ERO1LFBXW7GRM4GSPT1IGF2RIL1R2JOSD1KLF13MAP3K1MAP7D3MOSPD2PCGF2PIK3CGPLEKHA1PLEKHA2PRRC1RBBP4RDXRUFY2SRGNSRISRRM1STK17BTESTMED2TRIM44UBE2NLWHSC1L1YIPF5ZNF238ZNF85ADCY10C19orf24CCDC72FLT3LGGNL1LMBR1LNCOA1NOSIPPAF1PLEKHO1POLR2JRPL35ASUPT4H1TMEM160VGLL3

Paper: PMC6369488
